Paper: PMC11009181
Gene lists read by software from the paper's tables and supplementary files (Rummagene). Names were converted to human gene symbols, whatever the organism studied; row order is not kept.

Column: 12672_2024_969_MOESM1_ESM.docx-0-Gene_symbol
Genes (96): ATP6V0D2, UBA52, ABCG2, SLC22A17, ATP6V1G2, FTMT, CUL1, ACO1, FTHL17, TF, NDFIP1, BOLA2B, VMA12, ATP6V1D, FXN, ABCB6, ATP6V0E2, HMOX2, HMOX1, ATP6V1H, ATP6V1C1, UBC, TFR2, ATP6V1C2, GLRX3, RPS27A, MCOLN1, ATP6V0C, HFE, HEPHL1, ATP6V0A1, ISCU, IFNG, SCARA5, SLC46A1, ATP6V0B, SLC6A9, MYC, TMPRSS6, ATP6V1F, NUBP1, BOLA2, FRRS1, CAND1, SLC11A2, GDF2, HIF1A, TFRC, TTC7A, ABCB7, CP, ATP6V1B1, ATP6V1A, ATP6V0E1, STEAP4, CYBRD1, IREB2, SLC11A1, ATP6V0D1, UBB, SLC39A14, NCOA4, TCIRG1, ALAS2, ATP13A2, ATP6V1B2, HAMP, STEAP2, FBXL5, ATP6V1G3, ERFE, HPX, ATP6V0A4, ATP6V1G1, FTL, ATP6V1E2, STEAP3, NEDD8, LCN2, SRI, ATP6V1E1, FTH1, HJV, VMA22, SLC39A8, SKP1, FLVCR1, CYB561, SLC40A1, ATP6V0A2, ATP6AP1, SMAD4, HEPH, CYB561A3, SOD1, BMP6
